Paper: PMC3191491
Source: Rummagene, which extracts columns of genes from supplementary tables. Genes are given as human symbols even where the study used another organism, and not in the table's order.

Column: v1.xml-Table_1-Gene
Genes (5): BMP2, BMP4, BMP6, BMP7, MMP9
